Paper: PMC6545234
Gene lists read by software from the paper's tables and supplementary files (Rummagene). Names were converted to human gene symbols, whatever the organism studied; row order is not kept.

Column: v1.xml-Table_1-Abbrev
Genes (27): ATP1B1, ATP1B3, BORCS7, C7orf25, CAP1, CD63, CDH10, CNIH4, DPM2, EBP, EMC7, FAM241B, KRT222, PCDHB10, PEX11B, PIGW, PNISR, PPIG, SGIP1, SLC6A3, SOX9, TMEM134, TMEM160, TMEM230, TOMM6, TVP23B, VDAC1
